Paper: PMC12575055
Gene lists read by software from the paper's tables and supplementary files (Rummagene). Names were converted to human gene symbols, whatever the organism studied; row order is not kept.

Column: JEV2-14-e70171-s005.docx-0-Genes
Genes (101): ACSL5, ACY1, ADD3, AHCY, ANXA13, ANXA4, AOC1, ARHGDIA, ASS1, CAPG, CAPN1, CAPN5, CASK, CDCP1, CDH1, CDH17, CEACAM5, CIB1, CLDN3, CLDN7, CLRN3, CRYL1, CTNNA1, CYSTM1, DDX39B, DNPEP, DPEP1, EFNB1, EIF6, EPB41L1, EPCAM, EPS8L3, ERBB3, GAS6, GPA33, GRB7, HSP90AA1, ITGA6, ITGB4, KRT18, KRT20, KRT23, KRT8, LGALS4, LIPH, LLGL2, LY75, ME1, MST1R, MUC13, MVP, MYH14, MYO15B, MYO18A, MYO1D, MYO6, NIBAN2, NIT2, NOSTRIN, NPNT, PARP4, PCSK9, PHGDH, PKP2, PLS1, PRDX5, PSME1, RALB, RCC2, RHOF, S100P, SDCBP2, SEMA3B, SERINC5, SERPINE2, SLC2A1, SLC39A4, SLC5A1, SLC7A6, SLC7A8, SYNCRIP, SYPL1, SYT7, TES, TGFBI, TJP3, TMC4, TMEM45B, TMPRSS4, TRPC4AP, TSPAN1, TSPAN15, TSPAN8, TUBA4A, UBA1, VAPB, VCP, VIL1, VPS29, VSNL1, XPOT

Column: JEV2-14-e70171-s002.docx-0-Genes
Genes (43): AHCYL1, ARHGEF1, ATRN, BASP1, BCAM, CACNA2D1, CCDC80, CCN1, CD109, CD59, CHP1, COL4A2, COL5A1, CPNE8, CYBRD1, DSG1, ENG, EXOC5, FBLN1, FLNC, GRN, HSPB1, LGALS1, LOXL2, MAP4K4, MAPK1, MSN, NDRG3, PHLDA3, PI4KA, PRKAR1A, PRNP, PTX3, RAB32, SCRN1, SLC43A3, SLC4A7, SNX17, SWAP70, TSPAN4, UBTD1, VPS45, WLS
